Paper: PMC11161051
Source: Rummagene, which extracts columns of genes from supplementary tables. Genes are given as human symbols even where the study used another organism, and not in the table's order.

Column: pone.0304404.s001.xlsx-Table_S7-KRT19
Genes (1726): AADAT, AARS1, ABHD10, ABHD8, ABITRAM, ABRACL, ABT1, ABTB3, ACADL, ACBD4, ACKR1, ACO2, ACP3, ACP4, ACP5, ACRBP, ACSL5, ACSS1, ACTN1, ACTR1A, ACTR1B, ACVR1, ACYP2, ADAM10, ADAM28, ADAMTS1, ADARB1, ADCK1, ADGRD1, ADHFE1, ADK, ADRA1D, ADRA2C, AFAP1L2, AGAP3, AHDC1, AHR, AHSA1, AIFM3, AK1, AKR1B10, AKTIP, ALDH4A1, ALDH5A1, ALKAL2, ALKBH2, ALKBH6, ALKBH8, ALMS1, AMBN, AMELX, AMELY, AMIGO1, AMIGO2, AMOTL1, AMPD2, ANAPC4, ANGPTL4, ANGPTL7, ANKRD2, ANKRD27, ANKRD46, ANKRD55, ANO2, ANO5, ANO9, ANTKMT, ANXA1, ANXA3, ANXA6, AP1M2, APAF1, APBB1, APCDD1, APCDD1L, APEX1, APLP1, APOA4, APOBEC3C, APOBEC3F, APOBEC3G, APOO, AQP11, ARFGAP2, ARHGAP10, ARHGAP17, ARHGAP23, ARHGAP39, ARHGAP45, ARHGEF11, ARHGEF17, ARHGEF19, ARID5A, ARL5B, ARL8A, ARMC7, ARPC3, ARRDC4, ARSI, ART3, ARV1, ASF1B, ASIC1, ASIC4, ASPDH, ASPM, ASPN, ASRGL1, ATF4, ATG14, ATG16L2, ATG5, ATP13A2, ATP13A4, ATP1B1, ATP2B2, ATP5PF, ATP6V0B, ATP6V0D1, ATP6V0E2, ATP6V1D, ATP6V1F, ATXN2, AURKB, AVPI1, B4GAT1, BACE1, BACH1, BACH2, BAIAP3, BARD1, BARX1, BARX2, BATF3, BAZ2B, BBC3, BCAR1, BCDIN3D, BCL11B, BCL7B, BDKRB2, BEND3, BEX3, BFAR, BHMT, BICC1, BICRA, BIK, BIRC2, BIRC3, BLMH, BLOC1S3, BLOC1S4, BMP2, BNC1, BOD1, BORA, BPIFC, BRD7, BROX, BST1, BTN2A1, BTNL3, BUB1, BUD13, C11orf71, C11orf96, C12orf57, C12orf75, C14orf39, C16orf89, C19orf25, C19orf33, C1GALT1C1L, C1QTNF2, C1QTNF6, C1orf116, C1orf122, C3orf18, C4orf36, C5orf46, C6orf120, C6orf132, C6orf136, C8orf48, C9orf152, CA14, CA2, CA4, CA9, CABP2, CABS1, CACNA1A, CALM1, CALML5, CAP1, CAPG, CAPN12, CAPN2, CAPZA1, CASP4, CBX7, CCBE1, CCDC102A, CCDC106, CCDC107, CCDC22, CCDC61, CCDC71, CCDC71L, CCDC88C, CCL4, CCN2, CCNA1, CCNB1, CCNB1IP1, CCNB2, CCNE1, CCNH, CCR2, CCS, CCT3, CCT8, CD109, CD207, CD248, CD2BP2, CDA, CDC20, CDC23, CDC42SE1, CDC50B, CDCA4, CDH12, CDH17, CDK1, CDK4, CEBPE, CEBPZ, CEMIP2, CEMP1, CEND1, CENPA, CENPC, CENPE, CENPH, CENPK, CENPU, CENPW, CEP135, CEP170B, CEP192, CEP55, CEP85L, CERK, CERS3, CERS5, CFAP119, CFD, CGRRF1, CHAC2, CHCHD10, CHEK2, CHIC2, CHRNA4, CHRND, CHST2, CHSY1, CIAO3, CIC, CIMAP1C, CIRBP, CIRSR, CISD1, CLCA4, CLCN2, CLDN20, CLDN5, CLDN7, CLDN8, CLIC3, CLK2, CLMB, CLNS1A, CLPB, CLSTN1, CLYBL, CNBP, CNGB1, CNKSR1, CNN1, CNNM4, CNOT10, COG1, COL17A1, COL1A1, COL1A2, COL4A2, COL5A1, COL5A2, COL6A3, COL6A6, COL9A2, COMMD6, COMP, COPRS, COPS2, COPS6, COPS7A, COQ10A, COQ9, CORO2B, COX4I1, COX6C, COX7A1, COX7B, COX8A, COXFA4, COXFA4L2, CPA3, CPA4, CPEB1, CPNE7, CPSF3, CPSF6, CPSF7, CPT1C, CPXM1, CRCT1, CREB3L4, CRELD1, CRIP2, CRISPLD1, CRLF3, CRNN, CRY2, CSPG4, CST1, CSTF3, CTHRC1, CTSF, CTSV, CTSZ, CTTNBP2NL, CTXN1, CXCL1, CXCL10, CXCL3, CXCL6, CYC1, CYCS, CYFIP1, CYP24A1, CYP27C1, CYP2S1, CYP2W1, CYP46A1, CYYR1, DACT2, DAP3, DARS1, DAXX, DCT, DCTN1, DCUN1D2, DCXR, DDB2, DDIAS, DDIT3, DDX19B, DDX20, DDX24, DDX41, DEDD2, DEFA5, DEFB1, DGKA, DGKI, DHRS11, DHX58, DHX9, DIMT1, DIRAS3, DISP3, DKK1, DKK4, DLC1, DLG5, DLGAP5, DLK1, DLK2, DLL4, DLX2, DLX3, DLX4, DLX5, DMXL2, DNAAF2, DNAJA3, DNAJB2, DNAJC17, DOC2B, DOCK7, DPEP1, DPH2, DROSHA, DSC1, DSC3, DSG4, DTL, DTX1, DTX3L, DTX4, DUOX2, DUSP14, DUSP2, DUSP23, DUSP3, DUSP6, E2F7, EAPP, EBPL, ECM1, EDA, EDAR, EDARADD, EDEM1, EDN3, EEF2, EEF2K, EFNA1, EFNA4, EGFL6, EGFL7, EGR2, EHD1, EI24, EIF2AK4, EIF2B3, EIF3D, EIF3E, EIF3F, EIF3G, EIF3L, EIF4A3, ELF1, ELF2, ELMO3, ELOVL7, EMC6, EMC9, EMD, EMILIN3, ENAM, ENDOG, EPB41L1, EPCAM, EPDR1, EPHA2, EPHA6, EPHX3, EPM2A, EPS8, EPS8L2, EPSTI1, ERI1, ERI2, ERLIN1, ERMN, ERP27, ERRFI1, ESRP2, ESRRG, ETFDH, ETHE1, ETS2, EVA1A, EVI5L, EVPL, EXD1, EXOSC7, EXOSC8, EXOSC9, EXT1, EYA2, EZH1, EZH2, F12, F3, F8, FA2H, FADS1, FADS3, FAIM, FAM110A, FAM167A, FAM78A, FANCE, FANCF, FANCI, FARSA, FAS, FASN, FAT2, FAU, FBL, FBLN2, FBN3, FBXL2, FBXL7, FBXO33, FBXO44, FBXO46, FBXW5, FDCSP, FDXACB1, FDXR, FES, FGD4, FGF10, FGF19, FGF20, FGF8, FGGY, FHDC1, FHIP2B, FHL2, FHOD3, FICD, FITM2, FJX1, FKBP10, FKBP9, FLRT1, FLYWCH1, FMNL2, FNDC11, FNDC5, FOS, FOSB, FOXE1, FOXM1, FOXN1, FOXO4, FOXQ1, FOXRED1, FREM2, FRMD6, FST, FTSJ3, FUNDC1, FUT3, FXYD1, FZD10, GABARAPL1, GABARAPL2, GABPB2, GABRA3, GAL3ST4, GALNT17, GALNT18, GALNT6, GAR1, GAS7, GATD1, GBP3, GBP6, GCC1, GCC2, GCN1, GCNT3, GDI1, GEMIN4, GEMIN5, GET3, GFOD2, GFPT2, GGT6, GJA4, GJB2, GJB5, GLCE, GLI1, GLRX2, GLT1D1, GLYR1, GNA14, GNAZ, GNE, GNG11, GNL2, GNL3, GNPDA1, GORASP1, GOT1, GOT2, GPANK1, GPAT2, GPC3, GPCPD1, GPD1L, GPI, GPR160, GPR162, GPR87, GPRC5D, GPS1, GPT2, GRAMD1B, GRB10, GRB7, GREB1, GRHL2, GRIP2, GSDMC, GSTM5, GTF2E2, GUCY2D, GUK1, H1-0, H2AC25, H2AC8, H2BC5, HAGH, HAGHL, HAPLN3, HAUS1, HCAR3, HCN3, HCRTR2, HDAC1, HDAC2, HDDC2, HEBP1, HEXIM1, HEY2, HID1, HIF1A, HJURP, HK1, HLA-DQA1, HMCN1, HMGB2, HMGN2, HMMR, HMOX2, HMX1, HNRNPAB, HNRNPD, HOOK2, HPN, HSCB, HSD11B1L, HSD17B2, HSD17B3, HTR2C, HTRA2, ID1, ID3, ID4, IDH3A, IDNK, IDO1, IER2, IFFO2, IFI16, IFI27L1, IFT27, IFT57, IGBP1, IGF2BP2, IGFALS, IGFBP3, IGFL1, IGFL2, IGSF9, IKBKB, IL13, IL18R1, IL1RN, IL20RB, IL2RB, IL33, IL36G, IL7, ILDR2, ILF2, IMMT, IMP4, IMPDH2, INAVA, ING2, INKA1, INSYN2A, INTS13, INTS8, IP6K2, IPO13, IQCC, IQCN, IQGAP2, IRF2BPL, IRS1, IRX1, ISCU, ISL1, ISL2, ITFG1, ITGB3BP, ITPR1, IVL, JUN, KAT7, KAZN, KBTBD12, KBTBD8, KCNA3, KCNF1, KCNH1, KCNK6, KCNS1, KCTD5, KDF1, KDM1A, KDM3A, KDM5D, KDM8, KIF11, KIF14, KIF16B, KIF18A, KIF18B, KIF20A, KIF2C, KIF4A, KIF7, KIFBP, KIN, KIRREL2, KLC2, KLF10, KLF5, KLHDC9, KLHL25, KLHL26, KLHL41, KLK10, KLK13, KLK5, KLRB1, KNSTRN, KNTC1, KRABD5, KREMEN2, KRT13, KRT14, KRT15, KRT16, KRT23, KRT31, KRT32, KRT33A, KRT33B, KRT35, KRT36, KRT6A, KRT6B, KRT75, KRT79, KRT8, KRT80, KRT83, KRT85, KRTAP11-1, KRTAP13-1, KRTAP17-1, KRTAP19-1, KRTAP19-3, KRTAP4-1, KRTAP4-2, KRTAP4-3, KRTAP4-4, KRTAP4-5, KRTAP7-1, KRTAP8-1, KRTAP9-3, KRTDAP, LAMA4, LAMA5, LAMB3, LAMC2, LAMP2, LAMP3, LAMTOR3, LASP1, LBH, LCE3D, LDAF1, LDHD, LDOC1, LEMD1, LGALS1, LGI1, LGI4, LGR6, LHFPL5, LHPP, LIG1, LIPE, LIPT1, LMAN2L, LMNB1, LMNB2, LMO1, LNX2, LPAR5, LRIG2, LRP12, LRR1, LRRC17, LRRC56, LRRC57, LRRN2, LSM8, LTBP4, LUM, LY6D, LY6G6D, LY6K, LYPD3, LZTR1, MACC1, MACIR, MACROH2A2, MAD2L2, MADCAM1, MAFB, MAG, MAGEH1, MAGOH, MALL, MAN2A2, MAP3K10, MAP3K7CL, MAP6D1, MAP7D1, MAPK14, MAPK3, MARK2, MARS2, MAST2, MASTL, MAT2A, MATN3, MBD2, MBLAC1, MCM2, MCM7, MCOLN1, MDFI, MDK, ME3, MEAK7, MED18, MELK, MEOX1, METAP1, METTL1, METTL27, METTL3, METTL4, METTL8, MFAP1, MFAP2, MFSD6L, MICU1, MIMS1, MISP, MITD1, MKKS, MKRN1, MLPH, MLST8, MMADHC, MMP1, MMP10, MMP12, MMP20, MMP27, MMP3, MMP7, MORC1, MORC2, MPC1, MPC2, MPI, MPP1, MRAP2, MROH6, MRPL16, MRPL19, MRPL22, MRPL51, MRPL57, MRPS5, MSH6, MSL2, MSRA, MT4, MTA2, MTERF4, MTFP1, MTMR2, MTMR3, MTOR, MTX2, MUC15, MUCL1, MX2, MXD4, MXRA5, MYC, MYCL, MYD88, MYF6, MYH3, MYL12B, MYO1B, MYO3B, MYRF, MYRIP, N4BP2, N4BP3, NAA25, NACA, NACC1, NAGS, NANOS1, NANP, NAPA, NARS1, NAT14, NAXD, NBAS, NCAPG, NCAPG2, NCBP2, NDC80, NDUFA1, NDUFAF1, NDUFAF4, NDUFB2, NDUFB3, NDUFB5, NDUFB9, NDUFS1, NDUFS2, NDUFS3, NDUFS7, NDUFV1, NECAB2, NECTIN4, NEU4, NEURL3, NFIL3, NFKBIE, NFX1, NFXL1, NHS, NIPA2, NKX3-1, NLRP11, NMI, NNAT, NOA1, NOC3L, NOL11, NOL8, NONO, NOSIP, NOTCH2, NOTUM, NOX4, NOXO1, NPAT, NPM1, NPPB, NPPC, NPRL3, NQO2, NR2E1, NRBP2, NRL, NRSN2, NRTN, NSA2, NSUN2, NTAQ1, NTF4, NTN4, NUCLEOLIN, NUDT16L1, NUF2, NUP205, NUP43, NUP85, NUSAP1, OARD1, OCIAD2, OCRL, ODAM, ODAPH, OFD1, OGDHL, OIP5, OLFM4, OLFML2A, OR4D1, OR51E1, ORC2, ORM1, OSCP1, OSGEP, OTUD1, P3H4, P4HTM, PABIR1, PABPC3, PACSIN3, PADI3, PAIP2B, PAK1IP1, PALB2, PANX1, PAQR4, PAQR7, PARK7, PARP9, PATZ1, PBDC1, PBK, PBX3, PC, PCBP4, PCDHB11, PCDHB16, PCDHB2, PCDHB3, PCDHB5, PCDHB7, PCGF6, PCLAF, PCMTD1, PCOLCE2, PCP4, PCSK1N, PCYT2, PDGFC, PDGFRL, PDIA5, PDK2, PDP2, PDRG1, PDZD7, PDZK1IP1, PEAR1, PEBP4, PELP1, PEX10, PEX19, PF4, PFDN1, PFKM, PGBD2, PGCKA1, PGGHG, PGP, PHF13, PHF5A, PHLDA3, PHYH, PI4K2B, PI4KA, PIAS3, PIGC, PIGF, PIK3CB, PIMREG, PINLYP, PIP5K1B, PITPNA, PITPNM1, PITX1, PITX2, PLA2G5, PLAT, PLAU, PLCB3, PLCB4, PLCH1, PLCL1, PLD3, PLEK2, PLEKHB2, PLEKHG1, PLEKHG4, PLEKHG6, PLPP2, PLPP6, PLPPR2, PLRG1, PLS3, PMAIP1, POLA1, POLD3, POLE2, POLG, POLI, POLR1D, POLR2G, POLRMT, POMGNT2, POP5, POPDC3, PPCDC, PPIF, PPIL3, PPL, PPP1R12C, PPP1R13L, PPP1R1A, PPP1R1B, PPP1R35, PPP1R8, PPP2R5B, PPP4R1, PPP6R1, PPRC1, PPWD1, PRADC1, PRAF2, PRAME, PRC1, PRCC, PRDM4, PRIM1, PRKAB1, PRKAR1B, PRKCQ, PRKDC, PRKRA, PROSER2, PRR12, PRR15, PRR18, PRR19, PRR7, PRRG1, PRRG2, PRSS21, PRSS22, PRUNE1, PSMA3, PSMA4, PSMD5, PSME1, PSMG2, PSMG4, PSTPIP1, PSTPIP2, PTCD2, PTGES2, PTGFRN, PTGIS, PTH1R, PTK2B, PTOV1, PTP4A3, PTPRM, PTS, PTTG1, PUS7, PXYLP1, PYCARD, PYGB, PYGL, QPCT, RAB11A, RAB25, RAB29, RAB32, RAB9A, RABGGTB, RACK1, RAD23B, RAD51AP1, RADIL, RAE1, RAI14, RALB, RAP1B, RAP2B, RASSF9, RBBP4, RBM15B, RBM3, RBM4B, RBM7, RBPMS2, RCC2, REEP1, REEP2, REEP4, REEP6, RESF1, REXO2, RFC4, RFWD3, RFX5, RGN, RGS16, RGS2, RHBDD2, RHCG, RHNO1, RHOBTB1, RHOV, RHPN1, RIC8B, RIIAD1, RILPL1, RIMKLA, RIPK4, RIPOR3, RLBP1, RLN2, RMC1, RMDN3, RNASEH2A, RND3, RNF138, RNF139, RNF144B, RNF145, RNF167, RNF169, RNF213, RNF217, RNF227, RNF43, ROBO1, ROBO3, RPA1, RPH3AL, RPL11, RPL18, RPL22L1, RPL27A, RPL28, RPL30, RPL35, RPL35A, RPL36, RPL36AL, RPL7, RPL7A, RPL8, RPRD1B, RPS14, RPS15A, RPS19BP1, RPS2, RPS21, RPS25, RPS29, RPS3, RPS3A, RPS6KA4, RPTN, RPTOR, RPUSD4, RRAGD, RRM2, RSL1D1, RSPO4, RTBDN, RTP4, RTRAF, RYK, S100A1, S100A10, S100A11, S100A14, S100A16, S100A2, S100A3, S100A6, S100A7, S100A8, S100A9, S100P, S100PBP, SAAL1, SACK1D, SALL4, SAMD11, SAR1A, SARNP, SAXO4, SCG5, SCML2, SCN4A, SCNN1B, SDHA, SDHB, SDR16C5, SDR39U1, SDR42E1, SEC61B, SEC61G, SECTM1, SELENOW, SEMA3A, SEMA3E, SEMA4G, SEPHS1, SERPINB2, SERPINB7, SERTAD3, SETD2, SETD3, SF3A3, SFMBT1, SGCG, SGF29, SGO2, SGTA, SH3BGRL2, SH3GLB1, SH3GLB2, SH3RF2, SHB, SHCBP1, SHISA2, SIAH2, SIMC1, SIN3A, SIN3B, SIPA1L1, SIRT3, SIX4, SKP2, SLC10A3, SLC13A5, SLC16A2, SLC16A7, SLC16A8, SLC18A3, SLC22A16, SLC22A17, SLC24A1, SLC24A4, SLC25A4, SLC25A48, SLC25A5, SLC26A9, SLC27A6, SLC2A8, SLC30A10, SLC33A2, SLC35E3, SLC35F2, SLC38A5, SLC39A12, SLC39A4, SLC41A1, SLC44A3, SLC4A11, SLC4A9, SLC52A1, SLC5A11, SLC66A2, SLC67A1, SLC67A2, SLC6A14, SLC7A5, SLC7A6OS, SLC9B1, SLCO1C1, SLCO4A1, SLPI, SMAD2, SMAD7, SMAGP, SMAP1, SMARCE1, SMIM12, SMIM15, SMIM19, SMS, SMUG1, SMYD4, SMYD5, SNAI2, SNRNP25, SNRPA, SNRPB, SNRPD1, SNRPD3, SNRPE, SNRPG, SNTA1, SNW1, SNX2, SNX7, SOD1, SOX15, SP5, SP6, SPARCL1, SPEF1, SPINK5, SPINK6, SPINK7, SPINT1, SPINT2, SPMIP4, SPMIP5, SPMIP8, SPON1, SPON2, SPRR1B, SPRR3, SPRY1, SPRYD3, SPTBN2, SPTSSB, SPTY2D1, SRBD1, SREBF2, SRM, SRP19, SRP68, SRSF9, SRXN1, SSR2, ST3GAL5, ST6GALNAC3, STAC2, STAP2, STARD7, STATH, STIL, STK17A, STK26, STK39, STPG1, STRADB, STX19, STX3, SUCLA2, SUCLG1, SULF2, SULT1A2, SUPT3H, SUPT5H, SUSD6, SUV39H1, SYCP2, SYK, SYN3, SYNE1, SYT8, SYTL1, TACO1, TAFAZZIN, TAGLN2, TAMALIN, TANGO2, TARDBP, TBC1D14, TBC1D2, TBC1D4, TBC1D8, TBC1D9, TBKBP1, TCEAL3, TCF12, TCHH, TCTA, TDRD5, TEAD3, TEFM, TEK, TENT5B, TESK2, TEX2, TFAP2C, TFAP2D, TFB1M, TGIF1, THAP12, THBS2, THG1L, THSD7B, THTPA, TIGD2, TIMELESS, TK1, TLCD1, TLN2, TM7SF2, TMC4, TMCO6, TMED3, TMEM120A, TMEM131L, TMEM132C, TMEM14A, TMEM154, TMEM175, TMEM176B, TMEM184A, TMEM184B, TMEM200A, TMEM201, TMEM216, TMEM237, TMEM239, TMEM255A, TMEM263, TMEM38A, TMEM40, TMEM45A, TMEM51, TMEM52, TMEM54, TMEM79, TMEM87B, TMIE, TMPRSS11B, TMPRSS11D, TMPRSS11E, TMPRSS13, TMPRSS4, TNC, TNFAIP1, TNFSF11, TNFSF4, TNKS2, TNS3, TOR1B, TP53, TP53AIP1, TP53RK, TPBG, TPRG1, TPRKB, TPRN, TPX2, TRABD2B, TRIB1, TRIM16, TRIM29, TRIM59, TRIM62, TRIP4, TRIT1, TRMT10A, TRPM4, TSLIG3A, TSPAN1, TSPAN14, TSPO, TTBK1, TTC27, TTI2, TTK, TTLL7, TUBA4A, TUBAL3, TUBD1, TUBG1, TUFT1, TUSC1, TUT7, TWNK, TXN, TXNL1, TYW3, U2AF1L4, UAP1, UBA52, UBAC2, UBAP2, UBE2C, UBE2D4, UBE2E1, UBE2G2, UBE2R2, UBL3, UBXN11, UCHL3, UCK1, UCK2, UFD1, UHRF1, ULK1, UMODL1, UMPS, UNG, UQCC1, UQCRB, UQCRFS1, USF1, USP35, UTP11, UTP20, UTP25, UVRAG, VANGL2, VAT1L, VCF1, VDAC1, VGLL4, VILL, VPS11, VPS25, VPS26A, VPS26B, VPS4A, VPS4B, VPS9D1, VRK2, VTCN1, VWCE, WDFY1, WDR25, WDR36, WDR43, WDR59, WDR6, WDR70, WDR75, WDR83OS, WDR90, WEE1, WHRN, WNK4, WNT10A, WNT2B, WNT5A, WNT5B, WNT7A, XG, XRCC1, XRCC5, XRCC6, XXYLT1, YAE1, ZBED2, ZBED4, ZBTB16, ZBTB2, ZBTB25, ZBTB42, ZBTB5, ZC3H4, ZDHHC13, ZFP62, ZFYVE27, ZFYVE9, ZG16B, ZIC1, ZIC2, ZKSCAN4, ZNF101, ZNF106, ZNF140, ZNF148, ZNF16, ZNF165, ZNF195, ZNF2, ZNF200, ZNF202, ZNF213, ZNF22, ZNF250, ZNF256, ZNF3, ZNF324, ZNF345, ZNF358, ZNF394, ZNF395, ZNF416, ZNF432, ZNF443, ZNF462, ZNF470, ZNF501, ZNF502, ZNF516, ZNF526, ZNF536, ZNF551, ZNF555, ZNF564, ZNF57, ZNF571, ZNF608, ZNF624, ZNF662, ZNF672, ZNF703, ZNF750, ZNF76, ZNF766, ZNF880, ZNHIT6, ZNRF3, ZRSR2, ZSCAN25, ZSCAN31, ZZZ3

Column: pone.0304404.s001.xlsx-Table_S8-ANO5
Genes (124): ACRBP, ACYP2, ADAM28, ADAMTS1, AHR, AIFM3, ANXA3, APCDD1L, APLP1, APOO, ARRDC4, ASPN, ATP6V0E2, B4GAT1, BACE1, BARD1, BMP2, CAPG, CENPU, CFD, CHST2, CHSY1, COMP, CRELD1, CSPG4, CTSV, CYYR1, DHRS11, DKK1, DUSP6, EDN3, ELOVL7, ENAM, EPHA2, EPSTI1, FA2H, FGF19, FHL2, FJX1, FKBP9, FST, GBP3, GPC3, HSD11B1L, ID3, ID4, IKBKB, IL1RN, IL33, IMPDH2, INAVA, IRS1, KCNK6, KIF11, KIF4A, KLF5, KLK10, KRT14, KRT19, KRT80, KRTAP4-4, LAMC2, LDOC1, MALL, MAP6D1, MISP, MMP1, MMP10, MMP12, MYC, MYD88, OCIAD2, OGDHL, P4HTM, PANX1, PBX3, PCOLCE2, PCP4, PDGFC, PLAT, PLAU, PLCB4, PLEK2, PLPP2, PMAIP1, PPL, PPP1R13L, PPP1R1A, PRAF2, PRKAR1B, QPCT, RCC2, REEP2, RHBDD2, ROBO1, RRAGD, RYK, S100A10, S100A14, S100A16, S100A6, SERPINB7, SHB, SHISA2, SLC16A7, SLC35F2, SMAGP, SNTA1, SPON1, SPRR3, SPTBN2, STK17A, TBC1D4, THBS2, TIGD2, TMEM237, TMEM255A, TMPRSS4, TNC, USP35, VAT1L, WNT5B, ZFYVE27, ZNF766
